Source: Rummagene, which extracts columns of genes from supplementary tables. Genes are given as human symbols even where the study used another organism, and not in the table's order.

Genes (8): AMACR, CASP1, CPD, GBP2, KPNA2, MCL1, MET, TFPI
Column: 41598_2021_Article_98734.nxml--Gene_Symbol
Caption: note, Rela is not in the upregulated gene list because the fold change was 1.**4**  Genes whose expressions were negatively correlated with eGFR were also modulated by Ondansetronp valueKPNA2CASP1peptidase (IL-1, b, convertase)TFPIcoagulation inhibitor)AMACRGBP2MCL1METCPD

Paper: PMC8484575
